Paper: PMC8641398
Gene lists read by software from the paper's tables and supplementary files (Rummagene). Names were converted to human gene symbols, whatever the organism studied; row order is not kept.

Column: v1.xml-Table_1-Gene
Genes (5): ALG12, ALG9, ST3GAL4, ST3GAL5, ST3GAL6
